Paper: PMC12979129
Source: Rummagene, which extracts columns of genes from supplementary tables. Genes are given as human symbols even where the study used another organism, and not in the table's order.

Column: Table1.xlsx-Palmer-gene; Table1.xlsx-Combined-Palmer
Genes (2380): AADAC, AARS2, ABCA1, ABCB10, ABCC4, ABCE1, ABHD2, ABHD3, ABI1, ABL2, ABLIM1, ABLIM3, ABTB1, ABTB2, ACAD8, ACADVL, ACBD5, ACCS, ACER2, ACHE, ACLY, ACOT7, ACP2, ACSF2, ACSL3, ACSS1, ACTR5, ADAR, ADCY7, ADGRG1, ADGRG2, ADIPOR2, ADISSP, ADM2, ADRA1D, ADRA2C, ADRB2, AEN, AFAP1, AFAP1L1, AFAP1L2, AFF1, AFF4, AGL, AHDC1, AHR, AKAP1, AKAP11, AKAP12, AKIRIN1, AKR1C4, ALDH1A2, ALDH1B1, ALDH3A1, ALG10, ALOXE3, ALS2, ALS2CL, ALX1, AMIGO2, AMMECR1L, AMT, ANAPC2, ANAPC4, ANAPC5, ANK3, ANKFY1, ANKLE2, ANKRD1, ANKRD10, ANKRD11, ANKRD2, ANKRD26, ANKRD33B, ANKRD40, ANKRD50, ANKRD52, ANLN, ANO5, ANP32A, ANP32B, ANP32D, ANTXR2, ANXA13, ANXA3, ANXA5, AOC2, AOC3, AOX1, AP1AR, AP1S3, AP2A1, AP2B1, AP3M2, AP4B1, AP5B1, AP5Z1, APLN, APP, AQP3, ARAF, AREL1, ARFGAP1, ARFGEF1, ARHGAP1, ARHGAP10, ARHGAP21, ARHGAP23, ARHGAP32, ARHGAP42, ARHGAP5, ARHGEF19, ARHGEF2, ARHGEF28, ARHGEF4, ARHGEF40, ARID3A, ARID3B, ARID4A, ARID5A, ARID5B, ARK2C, ARK2N, ARL14, ARL14EP, ARL4D, ARL5B, ARL6, ARMCX6, ARRB1, ARRDC2, ARRDC3, ARRDC4, ARSI, ARSJ, ARSK, ARV1, ASAP1, ASAP2, ASB1, ASB13, ASF1A, ASH2L, ASNS, ASXL2, ATAD3A, ATF3, ATF4, ATG13, ATG2A, ATG9B, ATL3, ATOH8, ATOSB, ATP11A, ATP11B, ATP1B1, ATP2A2, ATP2B4, ATP2C1, ATP6V1C1, ATP6V1G1, ATP9A, ATRX, ATXN7, ATXN7L3B, AVPI1, AXIN1, AXL, AZI2, AZIN1, B3GLCT, B3GNT3, B3GNT5, B3GNT7, B4GALNT3, B4GALT4, B4GALT5, B4GALT6, B4GAT1, BAG1, BAG3, BAIAP2, BAIAP2L2, BAMBI, BANP, BASP1, BATF2, BAX, BAZ1A, BAZ2A, BBS4, BCAR3, BCAS1, BCHE, BCL10, BCL2A1, BCL2L1, BCL2L11, BCL6, BCLAF1, BCO1, BEAN1, BEX2, BEX3, BEX4, BHLHE40, BICD2, BID, BIK, BIRC2, BIRC3, BIRC7, BLMH, BLOC1S2, BMAL1, BMAL2, BMF, BMP2, BMPR1B, BNIP1, BNIP3, BNIP3L, BOK, BRAP, BRPF3, BRSK1, BSDC1, BTBD19, BTBD9, BTN2A2, BTNL9, BUD13, BZW1, C11orf68, C11orf86, C12orf60, C17orf58, C17orf67, C19orf12, C19orf25, C1orf115, C1orf116, C1orf216, C1orf52, C20orf96, C2CD4C, C2CD5, C2orf72, C2orf92, C3orf52, C5orf22, C6orf62, C9orf72, C9orf85, CA2, CAB39, CAB39L, CACNA2D1, CACNB2, CACYBP, CALB2, CALM3, CALY, CAMK2G, CAMK2N1, CAMKK1, CAP2, CAPN1, CAPN15, CAPN5, CAPRIN2, CAPS2, CAPZA1, CARD10, CARD6, CARNMT1, CASP6, CASP7, CASP9, CASZ1, CAVIN1, CAVIN2, CAVIN4, CBFA2T3, CBFB, CBLB, CBLL1, CBR1, CBR3, CBX1, CC2D2A, CCBE1, CCDC112, CCDC15, CCDC34, CCDC6, CCDC74A, CCDC80, CCDC9, CCDC93, CCER2, CCL2, CCL26, CCNA2, CCND1, CCND3, CCNE1, CCNG1, CCNJL, CCNO, CCNT2, CCR7, CCT2, CCT4, CCZ1B, CD14, CD24, CD2AP, CD46, CD55, CD70, CD83, CD9, CDA, CDC20, CDC25B, CDC42EP1, CDC42EP2, CDC42EP4, CDC42SE1, CDC50A, CDC5L, CDCA4, CDCA7, CDCA8, CDCP1, CDK12, CDK5R1, CDK5RAP1, CDK6, CDKL5, CDKN1A, CDKN1B, CDKN2C, CDV3, CEBPB, CEBPG, CELSR2, CEMIP2, CENPB, CENPC, CENPH, CENPI, CEP131, CEP170B, CEP57, CEP78, CEP85, CEP85L, CERS6, CETN3, CFAP418, CFP, CGAS, CHAC1, CHCHD1, CHD3, CHIC2, CHML, CHMP4C, CHORDC1, CHRM4, CHRNA5, CHST10, CHST11, CHST12, CHST14, CHST15, CHST3, CHST7, CHSY1, CHTOP, CIB1, CILK1, CIP2A, CITED2, CITED4, CKAP4, CKS2, CLASP2, CLDN1, CLDN2, CLDN23, CLDN4, CLDN9, CLIC4, CLIP2, CLMP, CLSPN, CLSTN1, CMBL, CMTM3, CMTM8, CNBP, CNN2, CNNM1, CNOT6, CNOT8, CNST, CNTLN, CNTROB, COA6, COBL, COG2, COL12A1, COL1A1, COL4A4, COL5A2, COL6A2, COLGALT1, COMMD8, COMTD1, COP1, COPA, COQ10A, COQ10B, CORO1C, CORO2B, COX10, CPA4, CPD, CPEB3, CPEB4, CPLX2, CPNE8, CPS1, CRABP2, CRADD, CREB5, CREBRF, CREM, CRISPLD1, CRK, CROT, CRY1, CSGALNACT2, CSNK1G3, CSRNP1, CSRP1, CSRP2, CST2, CTDSP1, CTPS1, CTPS2, CTSL, CTTNBP2NL, CTU1, CUL3, CWC15, CXADR, CXCL1, CXCL2, CXCL3, CXCL5, CXCL8, CXCR4, CXXC5, CYB5A, CYC1, CYLD, CYP24A1, CYRIA, CYRIB, CYSRT1, CYSTM1, CYTH1, CYTH3, DAAM1, DACT1, DAG1, DARS2, DBR1, DCAF4, DCAF7, DCBLD1, DCP1A, DCTPP1, DDB2, DDIT3, DDIT4, DDX10, DDX17, DDX23, DDX3Y, DDX56, DDX6, DEDD, DEDD2, DEK, DENND3, DENND5A, DENR, DEPDC7, DGKD, DHDH, DHFR2, DHODH, DHRS13, DHX15, DHX29, DHX37, DICER1, DIP2A, DIP2B, DIS3L, DKK1, DLC1, DLGAP4, DLL4, DLX1, DLX4, DNAAF5, DNAAF9, DNAH14, DNAI4, DNAJA1, DNAJA4, DNAJB1, DNAJB2, DNAJB5, DNAJB6, DNAJC24, DNAJC27, DNER, DNMT3B, DNTTIP1, DOCK4, DOCK5, DOHH, DOK7, DOLPP1, DORIP1, DOT1L, DPYSL4, DSCC1, DSP, DTL, DTNB, DTNBP1, DTX2, DTX3, DUSP1, DUSP10, DUSP2, DUSP5, DUSP7, DYRK2, DYRK3, DZIP3, E2F1, E2F3, E2F7, EAF1, EAPP, ECE1, ECHDC3, ECM1, EDA2R, EDC3, EDEM1, EDN1, EDN2, EEA1, EEIG1, EFHD2, EFNA1, EFNB1, EFNB2, EFR3B, EGFR, EGLN1, EGR1, EHD1, EHD4, EIF1, EIF1AX, EIF2AK2, EIF2S3, EIF2S3B, EIF4A3, EIF4B, EIF4EBP2, EIF5, EIF5B, ELAC2, ELF4, ELK1, ELK3, ELK4, ELL2, ELMO2, ELOVL5, ELOVL7, EMP1, EN2, ENDOD1, ENGASE, ENTREP1, EPAS1, EPHA2, EPHB4, ERAL1, ERBB2, ERBIN, ERFE, ERGIC2, ERRFI1, ESPL1, ETAA1, ETS1, ETV3, ETV4, EVA1A, EVA1C, EVC, EVC2, EXOC3L4, FA2H, FAIM, FAM107B, FAM110A, FAM117B, FAM120A, FAM131B, FAM162A, FAM167A, FAM20C, FAM217B, FAM219A, FAM241A, FAM241B, FAM43A, FAM50B, FANCB, FANCE, FANCG, FANCL, FARSA, FAS, FASTKD2, FBLIM1, FBLN7, FBN1, FBN2, FBXL14, FBXL18, FBXL3, FBXL7, FBXO22, FBXO30, FBXO32, FBXO43, FBXO44, FBXO45, FBXO48, FBXW10, FBXW7, FBXW8, FCMR, FDFT1, FDX1, FDXR, FEM1B, FEM1C, FERMT2, FGA, FGD4, FGD6, FGFBP1, FGFR1, FGFR3, FGFR4, FGG, FHIP1A, FHL1, FHL2, FHL3, FILIP1, FITM2, FKBP4, FKBP5, FLNB, FLNC, FMNL2, FN3KRP, FNBP1L, FNDC3A, FNDC4, FNIP2, FOS, FOSB, FOSL1, FOSL2, FOXA2, FOXC2, FOXD1, FOXN2, FOXO1, FOXO3, FOXQ1, FRK, FRMD6, FRMD8, FRS2, FSCN1, FUBP1, FUNDC1, FUT8, FXR1, FYRD1, FZD2, FZD6, FZD7, FZD8, GABARAPL1, GADD45A, GADD45B, GAL3ST1, GALM, GALNT7, GALNT9, GARRE1, GAS2L1, GATA6, GATAD2A, GBE1, GBGT1, GCA, GCNA, GCNT4, GDF15, GDI1, GEM, GEMIN4, GEMIN5, GEMIN6, GFOD1, GFPT2, GIGYF1, GINM1, GINS1, GIP, GIPR, GJA1, GJA3, GJB2, GJB3, GJC1, GLIS3, GLP2R, GLRX, GMEB1, GMEB2, GMIP, GNA12, GNAZ, GNG2, GNG4, GNL3L, GNPAT, GNPDA1, GOLGA7, GOLM2, GOLPH3, GOLT1A, GPATCH2, GPATCH4, GPATCH8, GPBP1, GPD1L, GPD2, GPHRB, GPR137B, GPR153, GPR155, GPR3, GPRC5B, GPRIN1, GPRIN2, GPSM1, GPX8, GRAMD1A, GRAMD1B, GRAMD4, GRB10, GRB14, GREB1L, GRHL1, GRPEL1, GRTP1, GSK3B, GSPT2, GTF2B, GTF2I, GTF3C3, GTF3C5, GTF3C6, GUCA1B, GYG2, GYS1, GZF1, H1-0, H2AC25, H2AC6, H2BC12, HACD2, HAS2, HBEGF, HCFC1, HDAC9, HDHD3, HEATR3, HEATR6, HECA, HECTD3, HERC4, HERPUD1, HES4, HEXIM1, HEXIM2, HEY1, HEYL, HFE, HHEX, HIC2, HIKESHI, HINFP, HINT3, HIPK1, HIVEP2, HIVEP3, HJURP, HK1, HK2, HLA-A, HLTF, HMCES, HMGA2, HMGB3, HMGCL, HMGCR, HMGCS1, HMGN3, HMOX1, HNF1B, HNF4A, HNRNPA0, HNRNPD, HNRNPDL, HNRNPR, HOMER1, HORMAD1, HOXA13, HOXB13, HOXB5, HOXB7, HOXB8, HPCAL1, HPDL, HPGD, HPS4, HR, HRH1, HRK, HS1BP3, HSD17B14, HSD17B7, HSP90AA1, HSP90AB1, HSPA12B, HSPA4, HSPA4L, HSPA6, HSPA9, HSPB1, HSPB8, HSPBAP1, HSPD1, HSPH1, HTATSF1, HTR1D, HTR6, HUNK, IBTK, ICAM1, ID3, IDH1, IDI1, IER2, IER5, IER5L, IFIT5, IFNGR1, IFNGR2, IFT81, IGFBP1, IGFBP3, IGFBP4, IGFL4, IGSF1, IGSF11, IGSF3, IL11, IL17RE, IL18, IL31RA, IL4R, IL6R, ILF2, IMMT, IMP3, IMPDH2, INA, INAFM1, INAVA, ING2, INHBB, INO80, INO80D, INPP1, INPP4B, INPP5A, INPP5K, INPPL1, INSIG1, INSYN2B, INTS12, INTS13, INTS9, IRAK2, IRF1, IRF2BPL, IRS2, ISCA1, ISG20, ISM2, ISOC1, ITCH, ITGA2, ITGA5, ITGB8, ITPKB, ITPR3, ITPRIP, IVNS1ABP, JADE2, JARID2, JCAD, JDP2, JMY, JOSD1, JUN, JUNB, KANK2, KANSL3, KATNA1, KAZALD1, KAZN, KCMF1, KCNF1, KCNG1, KCNG3, KCNH1, KCNK1, KCTD1, KCTD11, KCTD20, KCTD5, KDM2A, KDM3A, KDM4A, KDM4B, KDM6B, KDM7A, KEAP1, KHK, KHNYN, KIAA0232, KIAA0513, KIAA1217, KIAA1549, KICS2, KIF11, KIF12, KIF18A, KIF20B, KIF22, KIF4B, KIF5B, KIRREL1, KLF10, KLF11, KLF12, KLF16, KLF2, KLF3, KLF4, KLF6, KLF7, KLF9, KLHDC7A, KLHDC8B, KLHL11, KLHL2, KLHL21, KLHL24, KLHL25, KLHL29, KLHL5, KMT2C, KMT2E, KMT5B, KPNA7, KPNB1, KRT80, KRT85, KYNU, L3MBTL2, LACTB, LAMC2, LARP4, LARP4B, LAT2, LATS2, LBR, LCP1, LDAF1, LEKR1, LETM2, LETMD1, LGALS3, LGI3, LGR4, LHFPL2, LHFPL6, LHX8, LIAT1, LIF, LIMA1, LIMCH1, LIMS1, LIN28B, LIPA, LITAF, LIX1L, LLGL2, LMNB1, LMTK1, LMTK2, LNX2, LONP1, LONRF2, LONRF3, LPAR2, LPCAT4, LPIN1, LPP, LPXN, LRFN3, LRFN4, LRIF1, LRP4, LRP5, LRRC3, LRRC45, LRRC58, LRRC8A, LRRK2, LRSAM1, LSM8, LTBP4, LTBR, LY6K, LYSMD2, LYSMD3, M6PR, MACROH2A2, MAD1L1, MAD2L1, MAFF, MAFK, MALL, MALT1, MAMLD1, MAMSTR, MAN1B1, MAP10, MAP1LC3A, MAP1LC3B, MAP1LC3B2, MAP2, MAP2K1, MAP2K3, MAP2K4, MAP2K6, MAP3K14, MAP3K2, MAP3K21, MAP4K1, MAP4K4, MAPK13, MAPK6, MAPK7, MAPK8, MAPK8IP3, MAPKAP1, MARCKSL1, MAT2A, MAT2B, MATK, MBIP, MBNL1, MBNL2, MBOAT1, MBOAT2, MBOAT7, MBTD1, MCM3, MCMBP, MCTP1, MDFI, MEAK7, MED1, MED13, MED15, MED18, MEF2D, MELK, MERTK, MET, METTL16, METTL17, MEX3D, MFN1, MFSD2A, MFSD8, MGAT2, MGLL, MIB1, MICAL2, MICU2, MID1IP1, MIDEAS, MIDN, MIIP, MIMS1, MIMS2, MISO1, MITF, MIX23, MKLN1, MLKL, MLLT1, MLPH, MMGT1, MMP15, MMP17, MMP24, MN1, MNS1, MNT, MOGS, MORF4L1, MORF4L2, MOSMO, MOSPD1, MPHOSPH10, MPRIP, MPST, MPZL1, MRAP2, MRFAP1L1, MROH1, MRPL1, MRPL15, MRPL16, MRPL18, MRPL19, MRPL27, MRPL39, MRPL4, MRPL44, MRPL50, MRPL57, MRPL58, MRPS26, MRPS27, MRPS34, MRPS9, MSANTD4, MSH2, MSMO1, MSN, MSX1, MT1A, MT1F, MT2A, MTA2, MTA3, MTCH1, MTERF4, MTF1, MTLN, MTMR4, MTMR9, MTUS1, MUC12, MUC13, MUC3A, MUC5AC, MVD, MVK, MXI1, MYBBP1A, MYBL1, MYC, MYEF2, MYEOV, MYH14, MYH3, MYO1C, MYO1F, MYO5C, MYOCD, MYPN, N4BP3, NAB1, NAB2, NABP2, NACC2, NAMPT, NATD1, NAV2, NAV3, NBPF3, NBPF8, NCALD, NCAPH, NCBP1, NCEH1, NCKAP5L, NCOA4, NCOA7, NCR3LG1, NDC1, NDC80, NDEL1, NDFIP2, NDRG1, NDUFAB1, NEDD4L, NEDD9, NEFL, NEIL2, NEIL3, NEK10, NEK6, NEK7, NELFB, NEMP1, NEO1, NES, NEURL3, NEXN, NF2, NFE2L3, NFIL3, NFKB2, NFKBIA, NFKBIB, NFKBIE, NFRKB, NFU1, NFX1, NFYC, NGF, NHERF2, NHS, NID1, NIFK, NINJ1, NIPAL1, NIPAL3, NIPAL4, NIPSNAP3A, NKAP, NKTR, NKX2-8, NKX3-1, NLGN3, NLK, NLN, NMI, NOAZFP, NOCT, NOL11, NOL6, NONO, NOP14, NOTCH1, NOTCH3, NPC1, NPL, NR0B1, NR1H2, NR3C1, NR4A1, NR4A2, NR4A3, NR5A2, NRARP, NRG2, NRP1, NSD1, NSDHL, NSL1, NT5DC3, NT5E, NTAQ1, NTRK3, NUCB1, NUCLEOLIN, NUDC, NUDT12, NUDT16, NUDT19, NUDT8, NUF2, NUFIP2, NUP35, NUP58, NUP85, NYAP1, OAF, ODC1, OGDH, OGFR, OGFRL1, OLFML2A, OLFML3, OLR1, OPTN, ORC1, OSBP2, OSBPL10, OSBPL2, OSBPL3, OSBPL8, OSGEPL1, OSMR, OSTM1, OTUD1, OTUD3, OTUD5, OTUD7B, OTULINL, OTX1, OXA1L, OXTR, P2RY1, P2RY2, P2RY6, P3H4, P4HA1, P4HA2, PACRGL, PACSIN3, PAFAH1B3, PAIP2, PAIP2B, PALD1, PALM3, PALMD, PALS1, PANX1, PAPPA, PAPSS2, PAQR3, PARD3, PARD6B, PARP14, PARP9, PARVA, PAX8, PBX1, PCDH1, PCDH10, PCDH9, PCGF3, PCIF1, PCM1, PCNA, PCNX1, PCSK9, PCYOX1L, PDE2A, PDE3A, PDE7B, PDIA4, PDK1, PDK3, PDK4, PDLIM7, PDP1, PDPR, PDRG1, PEAR1, PELI2, PELP1, PES1, PEX11B, PEX5, PGAM1, PGAP4, PGF, PGK1, PHC2, PHF8, PHIP, PHLDA1, PHLPP2, PHOSPHO1, PIAS2, PIAS3, PIGC, PIGM, PIKFYVE, PIM2, PIM3, PIWIL2, PJA2, PLA2G4A, PLAGL2, PLAUR, PLCB3, PLCXD3, PLD2, PLEC, PLEKHA1, PLEKHA3, PLEKHA4, PLEKHA5, PLEKHB2, PLEKHG4B, PLEKHH3, PLIN2, PLK1, PLK3, PLOD1, PLOD2, PLOD3, PLPP2, PLPP3, PM20D2, PMAIP1, PMEPA1, PMP22, PNISR, PNMA1, PNMA8A, POC1A, PODXL, POF1B, POGLUT1, POGLUT2, POLE2, POLE3, POLK, POLR3A, POLR3E, POLRMT, POM121, POMK, POP5, POU2AF3, POU2F2, POU4F1, PPARD, PPARG, PPFIA3, PPID, PPIF, PPIP5K2, PPM1B, PPME1, PPP1CC, PPP1R15A, PPP1R15B, PPP1R21, PPP1R3B, PPP1R3C, PPP1R9B, PPP2CB, PPP2R2D, PPP2R3A, PPP2R5A, PPP2R5B, PPTC7, PRAG1, PRDM10, PRDM2, PRDM8, PRELID3A, PRKAA2, PRKAG2, PRKAR2B, PRKCE, PRKCG, PRKD2, PRMT3, PROB1, PROC, PROCA1, PROSER2, PRP4K, PRPF4, PRPS1, PRR15, PRRC1, PRRG4, PRUNE1, PSD4, PSEN1, PSMD5, PSMG1, PSPC1, PTBP2, PTCD3, PTCH1, PTER, PTGER2, PTGES, PTGES3, PTGFRN, PTGS2, PTHLH, PTPA, PTPDC1, PTPN1, PTPN23, PTPN6, PTPRE, PTPRF, PTPRH, PTPRJ, PTPRR, PUS1, PUS7, PXDC1, PXN, PYM1, QNG1, QRICH1, QSOX2, RAB11FIP1, RAB11FIP2, RAB20, RAB22A, RAB26, RAB30, RAB31, RAB36, RAB38, RAB39A, RAB3B, RAB40B, RAB7A, RAB9A, RAC3, RAD18, RAD23B, RALB, RANGAP1, RAP1GAP, RAP2B, RAPGEF1, RAPGEF4, RAPGEFL1, RAPH1, RARS1, RASAL2, RASD1, RASGEF1A, RASGRF2, RASGRP1, RASSF1, RASSF10, RASSF2, RASSF8, RB1CC1, RBCK1, RBFOX2, RBL1, RBM15, RBM22, RBM24, RBM26, RBM39, RBM45, RBMS2, RC3H1, RC3H2, RCAN1, RCN2, RCOR1, RCOR3, RECK, RELA, RELB, RELCH, RELL1, RELL2, RELT, RERE, RESF1, RFPL2, RFX5, RGS14, RGS16, RGS2, RHBDD2, RHEBL1, RHOB, RHOU, RHOV, RIBC2, RIGI, RIMKLA, RIMKLB, RIMS3, RIN1, RIOK2, RIOK3, RIPK2, RIPK4, RIPPLY3, RIT1, RLF, RMND5A, RND1, RND3, RNF112, RNF114, RNF115, RNF139, RNF167, RNF168, RNF169, RNF185, RNF19B, RNF216, RNF220, RNF24, RNF41, RNF44, RNFT2, RNMT, ROBO1, RPE, RPL41, RPP25L, RPP40, RPS6KL1, RPUSD2, RRAD, RRAGD, RRAS2, RRBP1, RRP1B, RRP36, RSAD1, RSBN1L, RSPH3, RSPO3, RTF1, RTL8B, RTN4IP1, RTN4RL2, RTTN, RUFY1, RUNX1, RUSC2, RYK, S100A14, S100A16, S1PR5, SAC3D1, SACK1G, SAMD1, SAMD4A, SAMD4B, SAMD8, SAMD9, SAMD9L, SAMTOR, SAP130, SAPCD2, SARAF, SASH1, SAV1, SBDS, SBK2, SBK3, SBNO2, SBSN, SCARA3, SCARA5, SCARB1, SCD5, SCEL, SCML1, SCRN1, SCRN2, SDC1, SDC2, SDC4, SDCBP, SDR42E1, SEC24C, SEC61A1, SEC62, SECISBP2L, SELPLG, SEMA4B, SEMA7A, SENP6, SENP7, SEPHS1, SERINC1, SERINC2, SERINC3, SERPINB9, SERPINE1, SERPINE2, SERPINH1, SERTAD1, SERTAD2, SERTAD3, SESN1, SESN2, SETBP1, SETD5, SF3B2, SF3B3, SFN, SFPQ, SFXN2, SGMS2, SH2B3, SH2D3A, SH2D5, SH3BGRL3, SH3BP2, SH3BP4, SH3BP5L, SH3D19, SH3KBP1, SH3PXD2A, SH3RF1, SH3TC1, SHANK2, SHANK3, SHC2, SHISAL1, SHKBP1, SHROOM1, SHROOM2, SHROOM3, SIAH2, SIPA1L1, SIRT6, SKA3, SKI, SKIL, SLBP, SLC11A2, SLC12A2, SLC12A7, SLC15A4, SLC16A13, SLC16A5, SLC18B1, SLC1A1, SLC20A1, SLC22A3, SLC23A2, SLC25A12, SLC25A25, SLC25A28, SLC25A36, SLC25A37, SLC25A4, SLC25A45, SLC26A2, SLC27A2, SLC27A4, SLC29A1, SLC29A2, SLC2A3, SLC30A1, SLC35E2B, SLC35H1, SLC36A1, SLC38A1, SLC38A2, SLC38A7, SLC41A1, SLC45A1, SLC46A3, SLC4A11, SLC51B, SLC52A1, SLC60A2, SLC61A1, SLC66A1, SLC66A2, SLC6A12, SLC6A17, SLC6A6, SLC7A1, SLC7A2, SLC7A6, SLC8A2, SLCO2B1, SLCO4A1, SLFN5, SLITRK6, SLU7, SMAD3, SMAD6, SMARCA1, SMARCD2, SMC2, SMC3, SMC4, SMC6, SMCHD1, SMCR8, SMIM13, SMIM29, SMIM3, SMIM30, SMO, SMOX, SMPD1, SMPDL3A, SMS, SMURF1, SNAI1, SNAI2, SNIP1, SNN, SNRNP40, SNX25, SNX3, SOCS2, SOCS3, SOCS4, SOCS6, SOD1, SORBS1, SORT1, SOWAHC, SOX2, SOX8, SOX9, SP4, SP6, SP9, SPAG16, SPAG9, SPATA18, SPATA24, SPATS2L, SPDEF, SPHK1, SPIN4, SPINDOC, SPIRE1, SPOCD1, SPR, SPRED2, SPRY4, SPRYD4, SPSB1, SPTY2D1, SQLE, SQSTM1, SRFBP1, SRGAP1, SRGN, SRRM3, SRRT, SRSF4, SRSF8, SS18, SSUH2, ST13, ST3GAL1, ST3GAL5, ST8SIA4, STAG2, STAMBPL1, STARD13, STAT1, STAT4, STC1, STC2, STEAP1, STEAP3, STIL, STIP1, STK10, STK32B, STK33, STK35, STK4, STK40, STON2, STRIP1, STRIP2, STX11, STXBP1, STXBP5, SUCLA2, SUCLG2, SUGT1, SUOX, SUPT16H, SUPT5H, SUSD5, SUV39H1, SVIL, SWAP70, SYBU, SYNE1, SYT1, SYT12, SYT5, SYT9, SYTL3, SZT2, TACC2, TACC3, TACO1, TADA1, TAF13, TAF3, TAF7, TAF9B, TAFA5, TAGLN, TAMALIN, TANC1, TANC2, TANGO2, TARS2, TBC1D10B, TBC1D2, TBC1D20, TBC1D2B, TBC1D4, TBCC, TBCEL, TBX18, TBX2, TCEAL8, TCEAL9, TCF4, TCF7L1, TCF7L2, TCTN1, TCTN2, TCTN3, TDRD3, TDRD7, TEAD1, TEAD3, TENT4A, TENT5A, TES, TET3, TEX9, TFAP2A, TFE3, TFPI2, TG, TGDS, TGFA, TGFBR2, TGM2, THAP1, THAP11, THAP4, THBD, THSD1, THUMPD2, TICAM1, TIGD2, TIMM44, TIMM8A, TIPARP, TIPE3, TJAP1, TLCD1, TLNRD1, TLR3, TM2D3, TM4SF1, TM4SF20, TMC7, TMC8, TMCC2, TMED8, TMEM102, TMEM130, TMEM132A, TMEM151A, TMEM156, TMEM158, TMEM165, TMEM168, TMEM170B, TMEM18, TMEM181, TMEM267, TMEM37, TMEM41B, TMEM86A, TMPO, TMTC3, TMX1, TNFAIP1, TNFAIP3, TNFRSF10A, TNFRSF10B, TNFRSF10D, TNFRSF12A, TNFRSF19, TNFRSF1A, TNFRSF21, TNFRSF9, TNFSF15, TNFSF9, TNIP1, TNIP2, TNKS, TNS1, TNS3, TNS4, TOB1, TOE1, TOLLIP, TOM1, TOM1L2, TOMM70, TOP2A, TOR1A, TOR3A, TP53INP2, TP63, TPCN1, TPD52L2, TPGS1, TPP1, TPST2, TRA2A, TRA2B, TRAF1, TRAF3, TRAF6, TRAFD1, TRAK1, TRAM1L1, TRIB1, TRIB3, TRIM24, TRIM29, TRIM36, TRIM54, TRIM7, TRIM8, TRIM9, TRIML2, TRIO, TRMT13, TRNT1, TRPC4AP, TSC1, TSC22D2, TSC22D3, TSHZ1, TSHZ3, TSKU, TSPAN15, TSPAN5, TSPYL2, TST, TTC1, TTC27, TTC39A, TTC39B, TTK, TTLL12, TTLL6, TTPAL, TUB, TUBB4A, TUBB6, TULP4, TXLNA, TXNDC15, TXNRD1, TYMS, TYSND1, TYW2, UACA, UAP1L1, UBAC1, UBAC2, UBALD2, UBASH3B, UBB, UBC, UBE2B, UBE2E3, UBE2H, UBE2O, UBE2Q2, UBE2T, UBE3D, UBIAD1, UBN1, UBQLN1, UBQLN2, UBR2, UBR3, UBTF, UFSP2, UGCG, UGP2, UHMK1, UHRF1, ULBP2, UNC13B, UNG, UNKL, UPF3B, UPK1A, UPP1, UQCRFS1, URB2, USF1, USP1, USP11, USP12, USP36, USP37, USP38, USP45, USP47, USP54, UST, UTP20, UTP3, UVRAG, UXS1, VAV2, VAV3, VDAC3, VEGFA, VEGFC, VEGFD, VGF, VGLL3, VGLL4, VHL, VPS18, VPS37C, VRK3, VSIG10L, VSIR, WASF2, WBP2, WDHD1, WDR37, WDR44, WDR48, WDR76, WDR91, WHRN, WIPF2, WIPF3, WNT5B, WNT9A, WRNIP1, WSB1, WSB2, WSCD1, WTIP, XDH, XPNPEP3, XPO7, XPR1, XXYLT1, YEATS2, YEATS4, YJU2, YOD1, YPEL3, YTHDF1, YWHAG, YWHAH, ZBED4, ZBED5, ZBTB1, ZBTB10, ZBTB17, ZBTB18, ZBTB2, ZBTB20, ZBTB21, ZBTB34, ZBTB39, ZBTB40, ZBTB41, ZBTB43, ZBTB6, ZBTB7A, ZC3H11B, ZC3H12C, ZC3H4, ZC3H7B, ZC3HAV1, ZC3HAV1L, ZCCHC14, ZCCHC2, ZCCHC24, ZDBF2, ZDHHC18, ZDHHC7, ZEB2, ZFAND2A, ZFAND2B, ZFAND6, ZFP3, ZFP36, ZFP36L1, ZFPM1, ZFTA, ZFYVE1, ZFYVE27, ZIC5, ZKSCAN1, ZKSCAN5, ZKSCAN8, ZMIZ2, ZMYM3, ZNF114, ZNF121, ZNF124, ZNF133, ZNF136, ZNF14, ZNF142, ZNF16, ZNF160, ZNF165, ZNF175, ZNF181, ZNF184, ZNF185, ZNF189, ZNF2, ZNF205, ZNF22, ZNF227, ZNF24, ZNF267, ZNF275, ZNF281, ZNF283, ZNF300, ZNF304, ZNF316, ZNF331, ZNF341, ZNF346, ZNF354A, ZNF354C, ZNF365, ZNF37A, ZNF384, ZNF394, ZNF398, ZNF408, ZNF41, ZNF416, ZNF418, ZNF420, ZNF425, ZNF436, ZNF445, ZNF460, ZNF467, ZNF469, ZNF470, ZNF473, ZNF484, ZNF510, ZNF526, ZNF543, ZNF554, ZNF555, ZNF557, ZNF574, ZNF595, ZNF619, ZNF621, ZNF622, ZNF624, ZNF627, ZNF629, ZNF646, ZNF668, ZNF672, ZNF674, ZNF678, ZNF688, ZNF689, ZNF691, ZNF692, ZNF697, ZNF699, ZNF7, ZNF703, ZNF724, ZNF74, ZNF740, ZNF746, ZNF76, ZNF765, ZNF766, ZNF770, ZNF774, ZNF777, ZNF782, ZNF787, ZNF79, ZNF791, ZNF800, ZNF805, ZNF827, ZNF837, ZNF845, ZNF92, ZSCAN12, ZSCAN20, ZSCAN21, ZSCAN22, ZSCAN25, ZSWIM3, ZSWIM4, ZSWIM6, ZUP1, ZW10, ZXDC, ZYG11A, ZYX
